Paper: PMC4182888 (part 1 of 2)
Gene lists read by software from the paper's tables and supplementary files (Rummagene). Names were converted to human gene symbols, whatever the organism studied; row order is not kept.

Column: 12864_2014_6490_MOESM2_ESM.xlsx-2h-Unnamed_1
Caption: 608 of these transcripts exhibited significant differences, 306 with a fold change > 1.5 (15**2**)  Additional file 2: mRNAs differentially expressed in irradiated vs. non-irradiated PBMCs. Differentially expressed mRNAs from irradiated vs. non-irradiated human PBMCs 2 (Datasheet A), 4 (Datasheet B), and 20 hours (Datasheet C) after irradiation are listed. (XLSX 988 KB)
Genes (227): KIF1B, PDCD1, ZNF572, FANCF, FSTL3, TOB1, GSTA4, MTERF4, TMEM186, OBI1, FAM50B, KLF5, CLEC2A, KLRK1, ZFP30, TUBA1B, MACO1, SLA, GEMIN6, HYLS1, SMPD2, RIDA, POFUT3, ZFPM1, CLCF1, SETD4, ZNF174, TP53, UMPS, MTERF1, NMUR1, P2RY8, TJP2, APCDD1, LFNG, NR4A3, TUBB2A, SLC4A10, ZNF749, CEMIP2, PLEKHG3, ZNF33A, FAM174B, PVRIG, FUT5, ZNF571, FOSL1, AREG, ARMCX6, CRYGS, ATPSCKMT, MED23, CABYR, S1PR4, ZC3HAV1, IL16, BAMBI, RSRP1, CD160, PHF12, IL4, SCAF11, ADGRG5, DRC2, ZNF250, TMEM52, PTCD3, ZBTB1, HARS2, ZNF530, PLEKHF1, TUBB4B, ZNF605, SLAMF6, IL1R2, ZNF613, PPP1R3D, ZNF707, FLAD1, GFPT2, MSANTD4, ZNF3, ZNF816, CYP1B1, WDR33, CCNDBP1, PASK, RARA, ANKHD1, ZNF852, PPAN, KLHL9, COA7, KCTD1, ZPR1, SLC25A20, LHFPL2, DYNLL1, HSPA2, ZNF844, RHOU, MYBL1, RXYLT1, GABPB1, H3C11, PMS1, ZNF780A, FASLG, LIM2, H1-1, LAMA2, SNAI3, PDE6D, ALKBH4, IL23A, DDX20, ARHGEF7, CHCHD7, GDF15, KAT6B, EXOSC3, MGAT3, TUBB8, GJC2, TCF7L1, EIF5, H3-3B, PPIL1, PDCD2L, CITED2, SAPCD1, ULK4, AKAP9, SH3BP5L, ARID5A, TMED6, RASL11A, SCRG1, TP53INP2, TP53RK, NUP98, FERRY3, GRPEL2, DDN, HOPX, KCNC4, C19orf53, RASD1, DPM2, ZBTB3, YAE1, JAKMIP1, PDE4A, CXCR6, KIF9, ARL4D, RPS2, RARG, MYC, CSNK1D, BORCS5, IL6ST, TUBA1C, ZNF17, SLA2, CNRIP1, ENPP3, BCDIN3D, KIN, NEFM, UBE2S, ZKSCAN4, SEMA4C, H2AC4, RRP8, FAM53C, FAM124B, ADGRG1, AGBL2, CSTF1, METRNL, TMEM223, SLC1A7, PLEKHM1, ZSCAN25, PRMT6, SLC25A34, CYCS, MS4A2, BCL11A, TXNDC9, SERTAD1, ZSCAN16, POLR3E, PARP16, CCDC157, TARDBP, ZBED2, INIP, HBEGF, PLK2, STK35, HOXA4, COX19, MCAM, VPS45, PDIK1L, ZNF2, JMJD6, JMY, H4C16, KLF9, CFL2, RNF144B, SFMBT1, PDHB, HEXIM1, SPMIP3, GDPD5, FADD, IL21R, CTPS1, TMEM11, SERPINA1, TMEM217, SLC35B3, UQCC6

Column: 12864_2014_6490_MOESM2_ESM.xlsx-4h-Unnamed_1
Genes (1704): COL15A1, F12, LZTS2, FANCF, CXorf65, SLC24A4, TMEM237, RAG1, KCNJ14, CNNM3, S1PR2, TUT7, GADL1, PADI4, H4C1, GAPVD1, DDIAS, GIN1, PKD2L1, CDK17, NECTIN3, BAGE, PHPT1, PRKAR2A, LRRC3, IL21R, TXNDC15, PHLPP1, TAS2R45, PEDS1, RALGAPB, ADAMTS1, C4orf46, MIB2, PPP1R3D, TFPT, CLTC, ERMN, IGSF9, INHA, ZHX2, PIKFYVE, SETD9, SCLY, SLC22A17, KIF20B, CAMK1D, ARHGEF9, WDR18, TBC1D13, HYLS1, ATP2A2, DCAF7, POTEM, RFTN1, SKI, IL23A, CCNDBP1, SUGP1, SYTL3, LDHA, KCNK6, YAE1, AKAP9, F2R, SMCHD1, CIRBP, DOCK8, ARMCX3, ELOVL6, NCALD, PIGK, LRRC32, H4C9, PDP2, COL22A1, NPEPPS, ERP27, PELP1, SPINK1, RASL11B, ZNF451, RPL27A, ZNF442, DENND3, TK2, NUDT15, CENPF, HEMK2, CCR9, ZWILCH, PRDM2, SCML4, GEMIN5, NPSA, THEM4, DHX36, FRA10AC1, RBM20, NKD1, ZNF469, SOX13, EPHB3, RUFY2, PDE4D, ING4, BACH2, AP1S3, SFMBT2, PLEKHB1, BAX, RASAL1, DCAF12, RNF8, CIDEC, CDKL2, TCP11L2, XPA, MXRA7, SLC1A7, RETREG1, MXI1, MTF2, NAA35, ZFPM1, MACROD2, ACTR6, SLC25A45, USP3, PHF12, KRCC1, MLLT11, PLK4, CACYBP, NECTIN1, ZNF689, CLEC18B, FBXO34, DNAAF2, ZNF775, MAPK8, RBP4, ATP6V1D, RRN3, ZMYM2, HEXIM1, SIGLEC12, TMEM45B, OR10H2, PNPLA4, TUBA4A, SETD4, PWP2, HAS3, UBA6, NUP43, CNTF, C1orf21, KDM7A, ZFAND2A, ASS1, BET1, IRS1, YAF2, CD247, TGDS, COPZ2, BICDL1, MAGED2, WIPF1, PRR7, MAT2B, ZNF821, MTNAP1, AASDH, SLAMF9, IL16, AMDHD2, HIVEP2, GATC, TRMT6, HECW2, NAV1, HDDC2, GSTA4, CD7, KIF21A, RGS12, HEATR1, PPIA, RHPN2, RGPD5, PCK2, PLEKHF1, NHERF1, AASS, KIF9, HIC2, ZNF737, HSF5, RILP, PLAC8, RFC1, UTY, ACKR3, OGFOD1, H4C15, LAMA2, PTPN22, NDUFA8, RABL2B, ULBP2, ARVCF, STARD3, GFPT2, GMCL1, RNASE1, ATAD1, IQGAP3, ALPK1, KMT2E, MACO1, TRIM37, C22orf39, ADAMTS17, ZNF530, SP140, EMC1, XDH, HNRNPAB, OFD1, C11orf96, ATRX, EPB41, ABCD2, TNFRSF25, RPS27L, TMEM245, TSEN54, IFIT5, SUPT20H, POLM, SIGLEC5, TP53, TAGAP, ZNF585B, NRBF2, DNAJA4, PIM3, DPM3, TTC16, CASTOR1, VPS72, VASN, SNAI1, ZNF865, AMBRA1, TP53BP1, ZNF792, ZNF19, GDF15, KLHL9, ZNF230, ZNF146, CENPP, ZBTB26, DUOX2, AVPI1, PDE3B, ANKRD42, PCED1B, PAQR6, KATNAL1, VCAN, GPR84, ZNF234, TSPOAP1, CADM1, CYTIP, HPS1, MBD2, ATAD2B, CAVIN4, PYHIN1, NPAT, EGR4, MATN1, SRSF6, MYT1, KIZ, MDH1B, ZNF71, BTN3A2, GATA6, TGM5, FBXL20, MAP3K12, FAM78A, LMNA, NCR3, AGRN, ECRG4, CUL9, BOLA1, UTP15, PABPC4, CDCP1, TGFB1, FAM184A, ZNF816, AKAP5, H3C11, PRR5-ARHGAP8, STAC2, LAMA4, DIMT1, PDE7A, CMSS1, AUTS2, ZKSCAN3, PDE8A, ABCA3, TRAPPC13, DPP4, SELPLG, TUBD1, PASK, SMAP1, CTSW, VRK2, TGFBR2, EMP1, N4BP2L1, TBC1D22A, SMG7, HYKK, SARDH, R3HDM1, ZNF596, WDR73, EEPD1, INIP, C5AR2, ZNF286A, GIMAP5, ABHD17A, BCL2L10, LMOD3, ASB6, SLC4A10, TNFSF10, VAMP4, GNL1, CHD6, DPYSL4, ANKMY1, RORC, SRP54, MTMR1, TXNDC16, TAPT1, C5orf15, MRPS16, MED23, HNRNPA3, CELF1, GPATCH11, CSTF3, BMP2K, ZFP42, ST3GAL5, CPLANE1, MFSD2A, MMP23B, MTERF4, PDE4DIP, PLCXD2, MYSM1, GIMAP7, RABGAP1L, POLR3B, KLHL7, CTLA4, AAR2, SORCS2, DENR, ROR1, SERPINB10, LPAR5, BEND4, TSEN15, PIK3R4, FITM1, PHF20, ZBED2, GSPT1, GBP3, RBL1, ABI3, SETD2, CHCHD7, SFMBT1, USP47, BPNT1, TUBB2A, RTCA, ADAM20, NQO2, MRPS11, FADD, CCNG2, TMEM168, EFCC1, NIPSNAP1, CNMD, GRAP, PGM3, C16orf54, SASH3, TSPAN14, FAM241A, VAPB, UQCRB, TAF13, SDC4, E2F5, PHLDB3, TMEM177, ARHGEF5, SP100, ORC5, MCCC2, ABCB4, ZAR1, FST, BMP8A, CRLF2, RFX5, IL4R, CLEC5A, RTKN, KIF1B, SNAPC5, CDK5RAP1, TRIM32, CCND2, BRD4, MTG2, PPAN, RARA, SCAI, SUB1, KLF17, FHIP2A, DHCR7, ACD, CYFIP2, SLCO4A1, RASL11A, NRL, RAMP1, RGS1, CTPS1, ZNF483, VPS50, ARHGAP9, ZBED8L, SS18, ACP5, SNED1, PKP3, PIANP, PPP1R16B, SKIL, AP5Z1, RNASEL, YIPF4, DYNLRB2, MBP, TTLL1, LY6K, SF3B3, MTREX, SMC4, SREBF2, RBM38, SHLD1, ZBTB24, GNB5, ERMAP, BIRC2, ZNF420, EFCAB10, ZFP69, UPF3B, PEX3, PTRH1, PDLIM2, RACGAP1, FAM135B, NIBAN1, OSBPL7, PTPN7, KDM2B, TM7SF2, CCAR2, NRIP3, CLCC1, MFN1, APTX, ATG101, PLCB3, MRTFA, SYTL1, USP45, SEMA6B, CSNK1G3, AKAP12, BOLA2B, PEX26, RPS6KA3, RPUSD3, SSPN, PLEKHG2, ZFAT, N4BP3, H1-1, TRIOBP, DAW1, SAP18, MRM1, FBLN5, BCL11A, KBTBD6, ERBB3, CAPN5, RIC8B, FZD4, CCL4, SLA, SHISAL2A, MGP, CCDC18, ING3, UBE2T, ANAPC10, ZNF284, MMP11, BTN2A1, ZKSCAN4, PPM1B, XRCC2, ASTL, NUP98, BRD8, UQCC6, ORMDL1, SLC35E3, RBM18, C19orf18, ZC3HAV1, FKBP1A, ABAT, MSANTD4, MAPK9, POFUT1, RPP30, USP35, RPS6KB1, SCAF4, ZNF397, REM2, POPDC2, CRTC2, FEZ1, CLIP4, HOMER1, DIDO1, RHOF, KIAA1586, MCTS1, OBI1, PBLD, ARMCX6, KAT6B, AKTIP, CEP295, EMSY, DIPK1A, HACD3, VMO1, BTN3A1, REX1BD, MTHFD1L, PLEKHB2, BRWD1, THOC1, AIFM1, IDNK, HERC3, UBFD1, AGBL2, FBXL15, SLC12A7, TP53INP2, CCDC136, KANSL2, SLC5A3, SCAF11, NONO, SLC2A13, EPG5, PRKACB, WDR24, CYB5D1, CPNE7, ITFG2, SPIB, FAM53B, LTN1, KLHL6, SIRPG, TFRC, PNMT, HSPA1A, THAP3, KPNA5, RPS2, ZNF10, LFNG, ZNF791, VAC14, PKIG, MORC4, MIA3, KRT86, PAK6, DHRS9, SLC27A5, ZNF324B, GPRASP1, MRPL19, RXYLT1, IGSF1, JAKMIP2, ZNF260, LRRC70, ABLIM1, RTN4RL1, CA5B, VSIG1, MED11, GALNT11, ZCCHC24, H4C16, TNFAIP1, SIRAL2, PRR3, ATG4B, DBNDD2, MS4A14, RUBCN, METTL18, EBF1, FECH, BBS7, S1PR1, NEIL1, NFYB, PLXNB2, SH3BP5L, CIMIP2A, GTPBP10, AASDHPPT, ETNK1, ZBTB18, TIGAR, PRXL2A, EPPK1, PSMD5, CD40LG, OTUD7A, KLRC4, LACC1, PRDM8, VWCE, SLC35C1, BKGD, NTMT1, CXCR3, NSD2, ZNF345, COL9A3, TMEM184B, TCTA, DIS3L2, PRKCE, BIRC3, DDRGK1, CFAP96, LAX1, TP73, UGDH, FNBP1, SDE2, C19orf53, ATG13, LNX2, SLC38A5, SLMAP, NR3C1, PNPT1, CLCN2, C7orf25, RAB3GAP1, KDM6A, TMEM88, CD2, H4C12, MED14, P2RY6, KLHL28, DBH, S1PR4, EOMES, DENND2D, TIMM29, TKFC, SLC22A23, SLC35A3, H1-3, YLPM1, SUN1, CFAP74, SLC25A53, DPM2, CBFA2T3, TRAPPC10, TOX2, TMEM234, POLR3E, MPV17L2, BCO1, CAPZB, ARL4D, TUT4, NPDC1, TAF1A, TNFRSF13C, UGT8, FBXO2, LYSMD2, NFATC2, TOB1, SLC25A34, SQLE, TLN1, ZBTB6, MRPS18B, FXYD7, TUBB8, CLCF1, RNF25, CC2D1B, PRKX, MIS18A, NCKAP1, ZNF852, LRCH1, ANTXR2, ARHGEF2, ZNF541, ACP1, ZNF407, MPHOSPH9, RASL10A, ST6GAL1, RAPH1, DYNLL1, GNG2, FAM53C, RFC5, UTS2, OASL, SMTN, BTN2A2, PCED1A, GKAP1, LRIG1, CHAC2, LGALS4, AK4, AOC3, NMNAT1, ZCCHC18, TUBGCP4, KCNA3, ACTR8, PGM2L1, AMT, ALS2, SH2D1A, GRPEL1, CSH1, IFT25, PGF, FANCC, MSL3, EEIG1, PCOLCE, F2RL1, MAPK1, TNFRSF13B, DMTF1, KCNG1, TRIAP1, PCNA, WARS2, ZNF473, BCL9L, IER5, FKBP11, PTCD3, RNF167, TMTC4, PPM1K, DNAJC4, ARHGAP42, ZBTB4, SMARCAD1, NAPEPLD, CHMP1B, SH3PXD2A, AMIGO3, ZMAT3, ZW10, NAA30, IDO2, OAT, SLC25A51, CWF19L2, LSR, OCIAD2, PMS1, NUAK2, SYDE2, ALPK2, FAM222B, ZKSCAN8, STIP1, PHF20L1, PHLDA2, EPHA4, SLC35F2, ANGPT2, KLF2, DNM1L, TMEM69, FANCA, KIF2A, CXCR6, PLEKHG1, ZNF764, BORCS8, ACOX2, DNAJC30, ZNF449, CTSL, ITPKB, ASAH2, STOM, CD160, CNOT2, FXYD5, APOM, PDHB, NAT10, EFNB2, CSTF2, MADD, DCAF6, METTL14, B9D2, APEX2, LBH, BRICD5, ANKDD1A, DUSP10, ORAI2, SLC5A6, BBS12, TRAF5, H2AX, PAQR3, ARID1B, CECR2, METAP2, SEMA4C, SLC2A3, NYNRIN, SLC25A35, CHN2, OR51B5, PPFIA1, CBFA2T2, TUBE1, BRME1, FOXP1, FBXO3, KIAA1614, ZNF446, FLCN, NMUR1, RCOR3, ENPP5, STIM2, RANGAP1, MRPS14, GZMK, SLC39A8, MDK, NUP133, CMTM4, ILDR2, EML4, NHLRC3, NUTM2F, VILL, CUTC, TMEM229B, MFAP4, KLRG1, NF1, PHRF1, RRAD, TTC14, STIMATE, TPTE, ZFP36L1, CHM, RHOXF1, PPP3CB, GIMAP4, STK17B, ZFYVE28, RGS13, GSG1, SSH2, UST, TOE1, OR8J1, ZNF248, LMBR1, STAT5A, INPP1, NT5C2, RNF19A, FBXO31, TUBA1C, FOSL1, MRPL35, ZNF80, UBE2S, CCND1, JADE2, ENSA, YIPF5, BCOR, WDR33, ZNF575, IP6K2, CLPX, KLHL25, CCNJL, RIF1, DRGX, TPP2, FAM131A, ATAT1, UBQLN4, NELFA, PDIA5, NDRG4, GOLPH3L, NOG, ZNF331, TNFRSF9, MCTP2, HSD17B7, ATAD5, GIMAP6, BMP8B, NFATC1, MALT1, ST6GALNAC4, ARL2, FBF1, FAM171A1, IKBKB, ZCCHC14, PIERCE1, GPR35, CD300E, FANCM, C1orf74, PDS5A, PCF11, TNFRSF10B, SLC14A1, GEMIN6, ADGRE2, RPA3, NUDT17, ZNF235, EXOSC3, LSM14A, CCND3, SIT1, TIAL1, SLC32A1, PAPSS2, UBE3B, DDX31, DUSP16, PSME4, BUB1, SLC35F5, H2BC26, CHST12, CYB5R2, MERTK, CD8A, SH2D6, BBC3, CNRIP1, SH2D1B, NXNL2, MRS2, GNB1L, ECSIT, GATAD2A, LBX2, VIPAS39, DUSP8, CDC50A, PLIN5, RAI1, FYN, TMEM186, ADGRG1, CCDC167, PRKAB1, AGPAT4, SETD3, WHRN, CMKLR1, GTF3C3, PTPRJ, PUM3, TACC3, UCN2, CHORDC1, NSL1, KCTD21, RMND5A, MON1A, BHLHE41, CDNF, PTGER1, SH2D2A, TBC1D10A, ADAMTS4, ACSBG2, CHRNA10, ZNF302, CILP, OLR1, AFDN, HINT2, ZNF33B, INVS, RAB33A, RAB14, NOP9, PIGU, GABPB1, PTEN, CCDC17, EPHX2, NXPH4, KRT83, CTSF, MFSD8, CREBZF, PLRG1, CCDC32, RHBDL2, NFU1, MALSU1, ARL14EP, FAM209A, SYNM, CNOT4, SEMA3C, RPE, CFL1, PLK3, ZSCAN22, KBTBD8, B3GLCT, CRYZL1, PMAIP1, ULBP1, PAFAH2, ING5, CAND2, AHSA1, NKX3-1, SLA2, ABHD4, HELLS, STT3A, CFL2, MARCHF3, LGALS8, STK17A, B3GALT2, ULK4, SLAMF6, ZSCAN5A, ANK3, ZNF441, CDH15, ANKHD1, GCNT4, CCDC28A, DNASE1L1, ARNT2, NOL10, SFN, SLC25A37, MIER1, TLR10, ATP7A, TEP1, PRKCI, PDE4A, RBM28, RIMOC1, TRAF3IP3, RND1, MLXIP, ATXN7L1, FDXR, GSE1, GARRE1, PLIN2, SMURF2, ZNF174, CCDC127, CAPN7, RAB37, LILRB5, TRIP12, PTGER2, VPS26C, ZNF658, CRTC1, ZNF45, CNOT6L, ATP13A2, UMPS, TPM4, TMED6, KMT2A, PIK3IP1, EFNA1, PHF19, FAHD2A, TSLIG3A, ZNF879, EXOC6B, SIPA1L2, HOXA7, ZDHHC11, DENND1B, TBC1D8B, SYTL2, GIT2, LMNB1, CLEC2D, MS4A7, ZFP14, ZFP36, RC3H2, GNG4, IPO9, ZEB1, RRP8, RNF182, PPFIBP2, IL18R1, NAA38, MRPS25, NIPSNAP3B, POMT2, DOP1A, TTC9C, NOAZFP, NDFIP2, PLPP6, LIG3, PDCD2L, MDM2, IGFALS, SLC37A3, SURF6, MED7, GRPEL2, DAGLA, S1PR5, MT1X, SENP1, RARB, ORC2, BAIAP2, POLR3GL, FAM234A, IER5L, MTFR2, LCE2D, RALGAPA1, CENPQ, BBS10, LRRC24, SESN2, ZFR2, RPRD1A, HEY2, MARCKS, DGKZ, ST7L, COQ10A, ZNF354B, AK2, DBT, PIK3CB, PIP4K2A, PLK2, CDKN1A, DEPDC1B, TOMM34, FN1, FBXO48, ITPR2, UBAP2, CEMIP, ZNHIT2, AKT1S1, ACAD9, ABCE1, GDAP2, RIC1, EIF5, STAT4, MBOAT7, RIDA, MSI2, TGM2, RSBN1L, UBASH3A, LYSMD1, GPR161, KHDC4, MAN1C1, ZNF713, CAMK2N2, ITPRIPL2, KIT, MYBL1, NIPBL, FGF22, ANKFY1, TMEM65, NR1H3, AURKA, PCDHGA7, SLC7A6OS, GDF11, METTL13, FAHD1, SNX25, AIFM2, PDE8B, ZNF780A, NIF3L1, MRFAP1L1, ZNF577, DOCK9, GALM, C5orf34, BOLA3, KHNYN, DNER, MAP3K4, PAPOLG, AGAP1, SYNRG, PRAP1, C17orf107, MKRN1, SPOCK2, CDK5R1, MAP3K9, MCAM, GNA11, SIPA1, CENPM, MITD1, NEK7, DCAF1, FARP1, MPZL3, ABCB1, NSUN7, P2RY8, GON4L, CD59, CAPRIN1, UBE3D, UFSP2, GLIS3, IL13, H3-3B, EMG1, CCSER2, RAD51D, SNAPC3, LSM14B, HS6ST1, SPTY2D1, FILIP1L, LBR, ORAI1, ATOSA, SPMIP8, DMPK, UBR5, IFRD1, ELL3, AP3M2, HIP1R, SPAG4, PHYH, BRAF, ZFP41, PTBP1, NCAPH, GCC2, PPP1R21, TSNAXIP1, SULT1A4, SYNE4, FOXRED2, DNAH17, ARMC5, CNR1, ABL2, STAMBP, DUSP28, CNTRL, SARAF, ZFAND5, SMIM7, PRB1, HABP4, PRR22, MEPCE, TBC1D2B, WDFY2, SESN3, OSBPL3, TRNT1, TIGD7, TUBG1, SLC15A4, TUT1, ERCC4, MOSPD1, GLCCI1, AMH, HSPA2, PHLDA3, TAS2R43, PLA1A, DNAI2, PJA1, SMPD2, RBPJ, ABL1, TUBB4B, INSIG1, BORCS5, USP36, MMP7, ADAM8, KIF21B, AEN, RMI2, MARCKSL1, SLC1A5, CD79A, LAIR1, SAG, PRH2, BIN2, CCR7, RIPK4, SLC10A2, EIF4A3, CYCS, PVRIG, MMP9, TRMT13, TMEM14A, ZNF691, CDKN1B, IGSF9B, TSC1, OPTC, APOL4, PAPOLA, GK, DGKA, TMEM44, PFKFB4, PLEKHG3, CD6, GRIPAP1, MICU3, SLC2A14, CFH, CYP1B1, RFXAP, ZNF419, EIF5B, CPOX, EEIG2, MC1R, ZCCHC7, EPN2, ATXN2, ZNF816-ZNF321P, EID2B, CYP11A1, SLC20A2, OSBPL8, STX18, USP48, ARID5A, HARS2, DDI2, TARP, ZNF256, SNAI3, CFHR3, RAD18, PTPRC, SERTAD1, NPFF, PARPBP, EIF2B4, ANP32A, PIM1, PSPC1, HCFC2, CLASP2, CYSTM1, GNPTAB, PYGO2, IL15RA, C5orf22, STAM, PDCD1, ANKRD29, JUNB, ARHGAP5, GRIN3B, SAPCD1, LEPROTL1, PHF10, CLIC5, PSMA1, ZBTB1, VENTX, AK9, CHIC1, RARS1, STN1, ERBB2, TAS1R3, FAM174B, GRM2, PSMD10, PDGFD, NAP1L4, TMEM165, WWP2, WDCP, IBA57, TRIB2, ZSCAN16, KRABD4, RNF144A, TET3, DCAF5, HS3ST1, SPEM2, RSU1, RAP1GDS1, ZNF862, KLHDC3, SHPRH, INPP5A, GABARAPL1, SACM1L, JAG2, OTUD4, ZNF569, PARD6G, ISYNA1, GPR180, PLEKHA2, GDPD5, PMEPA1, TRAPPC3, RNF216, TIPARP, SETD6, LIN52, LAYN, ZNF280D, NXPE3, SLF1, TARDBP, RBMX2, EDC3, C11orf21, C1orf226, AGO2, SYNGR3, CSTF2T, IL9R, PRP4K, DBNL, MYBPC3, NTRK2, MIGA1, GAMT, GADD45B, RSPH3, RGS3, NIT1, HERC1, WDR74, AAK1, NOC3L, PPIAL4G, ODF2L, GRK2, GZMA, TC2N, APOBEC3G, CA13, KLHDC4, TRPV2, CMTR2, CYP27B1, EARS2, BRPF3, ZNF507, GPR171, DHFR2, ELF3, PCYT1B, SIMC1, CSNK1G2, JADE1, KAT6A, DDB2, TTI1, DLD, NSMCE4A, TNFRSF18, H3C8, GRK5, SLC4A4, GIMAP1, INPP5D, ZNF232, TMPRSS13, SETDB1, APPL2, KIF3A, PKN2, TMEM217, ILDR1, PIBF1, PCGF6, PLEKHO1, SIRT5, FGFR2, SNX9, FXYD2, SLC35E2B, SEC14L3, BLOC1S5, ABCG1, LAMC2, S100A2, GCK, RLN1, TMEM68, AFF1, DMKN, H4C4, FASLG, PIGV, ABTB3, C19orf73, NXT1, PCNX4, TP53RK, APOBEC3F, FCRL6, MCM6, SLC16A10, TMEM52, AVEN, CXCL2, CENPE, XKR6, CAPS2, IKZF1, H4C8, CDC23, MARF1, EFEMP2, PYROXD2, TMTC3, SLC19A2, COX14, ZNF780B, FBXO10, TMEM223, KPNA1, GFI1, RTKN2, CCDC180, GPX3, PPM1A, NTRK1, RPL23, FBLN7, TRMT10B, HDAC7, ANKRD31, H4C11, CARNS1, FAM177A1, CSTF1, SMAD7, JAKMIP1, TBCD, ESR2, AKT3, ZNF48, ZNF155, PNP, KCMF1, FRY, NUP155, ZNF74, NFKBIA, ZSWIM6, TSPAN32, HSPA1B, RGS9, LRRC59, BNC2, PYGM, FGFR1, ARHGEF7, BAMBI, PRR5L, CCDC157, SGO1, LCLAT1, CD200, TMEM161B, POLR1F, SLAMF1, GNG7, RABGAP1

Column: 12864_2014_6490_MOESM1_ESM.xlsx-Tabelle1-Additional_File_1_Table_with_qRT-PCR_Primer
Caption: USA as indicated in the instruction manual. Amplified PCR products were unstitched on a **1**  Additional file 1: PCR primer sequences. (XLSX 10 KB)
Genes (18): ZFX, PASK, PLEKHF1, GDF15, CDKN1A, PHPT1, TMEM52, GADD45A, B2M, SP1, KLF4, SESN1, TUBA1C, FDXR, HLF, FASLG, BBC3, ARHGEF7

Column: 12864_2014_6490_MOESM19_ESM.xlsx-Endocytosis-Unnamed_1
Caption: and corresponding miRNAs for apoptosis and endocytosis are given in Additional files 18 and **19**  Additional file 19: Up-regulated genes targeted by down-regulated miRNAs involved in endocytosis. The given mRNAs were up-regulated 20 hours after irradiation but their targeting miRNAs were down-regulated. The genes were clustered according to their biological function: endocytosis. The statistic column lists the number of reference genes in the category (C), number of genes in the gene set and the category (O), expected number in the category (E), ratio of enrichment (R), p-value from the hypergeometric test (rawP), and the p-value adjusted by the multiple test adjustment (adjP). For mRNA, the gene symbol, Entrez gene ID, and the value expressed as log2 (sample/control) are given. The corresponding miRNA, intensity value expressed as log2 (sample/control), and correlation coefficient are stated. (XLSX 11 KB)
Genes (9): SERPINE1, GATA2, USP33, VEGFA, AP2A1, SCARA5, CLCN5, CORO1C, TRIP10

Column: 12864_2014_6490_MOESM16_ESM.xlsx-up-mRNA-Unnamed_2
Caption: set of down-regulated mRNAs (Table 2). Their target genes are given in Additional file **16**  Additional file 16: Six down-regulated miRNAs 20 hours after IR and their negatively correlated target genes. Using Sylamer analysis, miR-1237, miR-30a, miR-598, miR-601, miR-205*, and miR-328 exhibited enrichment of seed regions in the set of mRNAs up-regulated 20 hours after IR. Each miRNA, its target genes, and the number of seed regions within each gene are shown. (XLSX 33 KB)
Genes (395): AVL9, CREM, TBC1D12, NMNAT1, NEU4, UNC119B, ATP6V1A, IQSEC2, GBE1, PEDS1, ST8SIA4, SDC4, RBBP5, TMEM144, DENND1B, ATP6AP1, SYN1, NCOR2, SPIRE1, LATS2, CSTF3, FAM149B1, SERPINE1, PLSCR1, RHBDD3, CHRFAM7A, TFEC, C3orf18, DDX4, LCOR, FGD4, MYO5C, ATP8B4, HEATR5A, GRB2, RBM47, HTATIP2, PPM1F, KHSRP, IFNGR2, SERPINB1, PLB1, KCTD11, ATRN, CLCN5, PEX11A, STBD1, ATP6V0C, DAG1, MDM2, BACH1, ASGR1, RTF2, HIP1, CLIC4, SYT14, DMXL2, CTNND1, SH3RF1, NPL, SAMD4B, ZNF264, MARCKSL1, CBX5, FLG, RAB3D, PPP1R13L, OLR1, SYT2, SERTAD2, F11R, CTTNBP2NL, NUSAP1, ENTREP3, OCRL, KLF10, FOXA3, CHST15, PTGFRN, PHC1, ZNF561, ABCA1, DRAM1, STYXL1, P4HA2, GNA12, ZMAT5, SNX27, NRBF2, PPFIBP1, PYM1, PAPOLA, STXBP1, SDCCAG8, CHRNA4, MEF2A, TMBIM6, SWSAP1, TENT5A, REV3L, CYFIP1, PHLDA1, CLEC12B, MYO5A, IRAK3, MPC2, SMC1A, PTTG1IP, SEMA3C, NRP1, KLB, DNASE1L1, CIRBP, NEDD4L, PLIN3, SH3BP2, CCDC88A, DONSON, CHRNA7, PROC, BMF, EIF4G3, PHTF1, DESI1, BAALC, AP2A1, SHTN1, SOWAHC, ANG, CLEC4D, PSD3, TFE3, RER1, BPNT2, RTN4, PNKD, FADS1, OLIG1, HSBP1, POLI, VRK2, PTPRJ, RAP2B, CTBP2, AZI2, TFPI2, ARHGAP19, PGBD2, FLVCR2, ETV3, HSDL2, EXOC4, GALNT7, WBP1L, FAM174A, PHETA1, PLCB1, SPSB1, PAX6, TET2, FRMD3, CTSH, SYNE1, APC, EHBP1, STK35, EYA3, PDLIM5, ADAMDEC1, CANX, PAPLN, NBR1, HLX, CD109, LAMP2, SLC44A1, C8orf34, PIK3R2, ERI1, CALML4, DOCK7, KLRG2, DENND11, SPINT1, IFNAR1, TSPAN3, PAQR5, MNT, F3, CALCRL, ST6GALNAC2, DAP, TRIM36, SIGLEC12, PRSS37, DOCK5, ATP2C2, NRM, MEGF9, LEPR, CDK2, TANC2, DUSP18, ERO1A, DISC1, OSBPL11, TMEM170B, FRY, MYO1E, MMP19, UBE3D, RFX2, ARL11, HIC2, GPR108, CHSY1, NPPC, RRM2B, TWSG1, CIMIP2A, TTLL12, ARRDC4, ADGRV1, CIAO2A, ADGRA2, CANT1, EMP2, ZDHHC22, ZBTB34, ANKRD36B, FGFR1, ADRB1, RAP1GAP2, GSTM3, SNX30, COXFA4L3, SGK3, SLC25A27, FBLN1, MYBPC3, CAMSAP2, PPP1R3G, ANO6, FCHO2, STARD4, LRRC27, TMEM179B, GNS, IGF2BP2, BCAS1, APLP2, ITSN1, FANCL, ANXA5, RAB28, SLC38A10, CREG1, FGD6, RNASE4, LETM2, CAV1, EMP1, GRIK2, WDFY3, MITF, PCOLCE2, HBEGF, NID1, SLC66A3, IL13RA1, FCER1G, SEMA4B, CDC42EP4, LHFPL6, CYP7B1, MYO15A, LAMP3, TRIM31, CDC50A, CMTM4, KLHL8, DSN1, CLN8, LAPTM4A, FADS2, NFASC, KREMEN1, MET, CHD2, TNFRSF10D, TFPI, ZBTB40, CEP170, PCGF3, CLPTM1, SEMA4A, ATOSB, ARSD, ATP6V1B2, PAK1, SIPA1L2, FAM114A1, KCNA7, IL1A, TBC1D10B, RPS6KA1, KCNG4, FZD3, STX6, ITPRIPL2, ARL6IP1, SNX21, SLC68A1, S100Z, PDE6D, PDK4, TMEM167A, KIF1B, PGPEP1, FLCN, SEMA6B, BSG, LILRB4, WIPF2, TICAM1, IFNAR2, ZNF577, CYBRD1, ARPC5, MOB3B, PTPRD, ITGAV, TTPAL, NPC2, PDIA3, STX2, STK3, DNMBP, ETFDH, MED20, NF1, MPO, HADHB, TRIM62, LCORL, AP3S2, TMEM79, FAM234B, PCNX4, PDE6H, RGL1, RXRA, CPD, VAMP3, TMEM45A, SLC25A13, SLC60A2, APH1B, SKAP2, EEPD1, ZDHHC21, MANBAL, MAML3, RDH5, ZNF521, ZBTB47, HNMT, BTNL2, PLEKHO2, DOCK4, ACVR1, CLDN14, MAPK6, MYH11, NR6A1, HIPK2, MAFG, TNFRSF8, MLEC, CFAP251, CXCL13, DNAL1, UBXN2B, FAM156A, KCNE5, ADAM8, SIX3, OAZ2, ARHGAP18, ING5, B3GNT5, CLMN, TTYH3, RNASET2, VPS37C
